Paper: PMC5025555 (part 16 of 25)
Source: Rummagene, which extracts columns of genes from supplementary tables. Genes are given as human symbols even where the study used another organism, and not in the table's order.

Column: 12864_2016_3077_MOESM2_ESM.xlsx-Sheet_S5-Unnamed_99
Genes (682): AATF, ABT1, ADD1, ADNP, ADNP2, AFF4, AHRR, AKNA, AKT1, ALX4, APBB2, APEX1, ARHGEF2, ARID3A, ARID4A, ARID5A, ARID5B, ARRB1, ASH1L, ASPSCR1, ATF1, ATF3, ATF4, ATF6, ATF6B, ATF7IP, BACH1, BARHL2, BARX1, BATF, BAZ1B, BAZ2A, BBX, BCL10, BCL3, BCL6, BCLAF1, BCOR, BHLHE40, BHLHE41, BMAL1, BMAL2, BMP7, BNC2, BPTF, BRD3, BRF1, BTAF1, BTG2, BTRC, CASZ1, CBL, CCND1, CCND2, CCND3, CD19, CDCA4, CDCA7, CDCA7L, CDK2, CDK5, CDK9, CDKN2A, CDYL, CEBPB, CEBPD, CEP162, CERS2, CERS4, CERS5, CFLAR, CHD4, CITED2, CLOCK, CLU, CMIP, CMKLR1, CNOT7, CNOT8, CREB3, CREB3L1, CREB3L2, CREB3L4, CREB5, CREBBP, CREBRF, CREM, CRTC1, CRY1, CSRNP1, CTBP1, CTCF, CTDP1, CTNNB1, CTNNBIP1, CTNND1, CUX1, CYLD, DAB2IP, DACT2, DAP, DBP, DBX1, DDX3X, DEAF1, DGKQ, DLX2, DLX4, DLX5, DLX6, DMBX1, DMRTA2, DPF1, DUSP26, DYNC2I1, DYRK2, E2F2, E2F3, E2F5, E2F6, E4F1, EBF4, EEF1A1, EGLN1, EGR1, EGR3, EGR4, ELF2, ELF3, ELF4, ELK1, ELK3, ELK4, EMX1, EMX2, ENC1, ENO1, EOMES, EP300, EPAS1, ERG, ESR1, ESRRA, ETHE1, ETS1, ETS2, ETV2, ETV3, ETV4, ETV5, ETV6, EZH2, FLNA, FOS, FOSB, FOSL2, FOXB2, FOXC1, FOXD3, FOXF2, FOXJ1, FOXJ2, FOXJ3, FOXK1, FOXK2, FOXO1, FOXO3, FOXO4, FOXP1, FOXP2, FOXP4, FOXQ1, GABPB1, GAS6, GATA2, GATA6, GATAD2A, GATAD2B, GBX1, GBX2, GFI1, GLI1, GLI2, GLI4, GLIS2, GLIS3, GPBP1, GPBP1L1, GREM1, GRHL2, GSK3B, GTF2A1, GTF2H1, GTF2H5, GTF2I, GTF2IRD1, HBP1, HCFC1, HDAC11, HDAC5, HDAC7, HDAC9, HELT, HES1, HES2, HES3, HES4, HES6, HEY1, HEY2, HHEX, HIC1, HIF3A, HIPK2, HIVEP1, HIVEP2, HMG20A, HMGA1, HMGA2, HMGB1, HMGB2, HMOX1, HNRNPD, HNRNPK, HOXA1, HOXA13, HOXA7, HOXA9, HOXB7, HOXC4, HOXC9, HR, HTT, ID1, ID2, ID3, IKBKB, IKZF4, IL5, IL6, IRAK3, IRF1, IRF2, IRF4, IRF7, ISL1, IVNS1ABP, IWS1, JAZF1, JDP2, JUN, JUNB, JUND, JUP, KAT2A, KAT2B, KAT5, KAT6A, KAT6B, KCTD1, KDM3A, KDM5B, KIF7, KIT, KLF10, KLF11, KLF12, KLF13, KLF14, KLF15, KLF16, KLF3, KLF4, KLF5, KLF6, KLF9, LBX2, LCOR, LDB1, LEF1, LHX2, LHX3, LHX4, LHX5, LIF, LMO4, LMX1B, LRP8, LTF, LZTS1, MACROH2A1, MAFF, MAFG, MAFK, MALT1, MAP3K13, MAPK11, MAPK8, MAPK9, MAPKAPK3, MAX, MAZ, MECOM, MECP2, MED13, MED24, MEF2A, MEF2C, MEF2D, MEIS1, MEIS2, MEOX1, MESP1, METTL21A, MGA, MIS18BP1, MITF, MKX, MLF1, MLX, MLXIPL, MNT, MNX1, MORF4L1, MORF4L2, MRPL36, MRTFA, MSL3, MSX1, MTA1, MTA3, MTDH, MTPN, MXI1, MYB, MYC, MYCN, MYNN, NAA15, NAAA, NAB1, NAB2, NACC2, NCOA6, NEUROG2, NFAT5, NFATC1, NFATC2, NFATC3, NFATC4, NFIA, NFIB, NFIC, NFIL3, NFIX, NFKB1, NFKB2, NFKBIA, NFKBID, NFX1, NFYA, NKX2-6, NKX2-8, NKX3-2, NKX6-1, NKX6-3, NLK, NOCT, NOD1, NOTCH1, NOTCH2, NPAS2, NR1D1, NR1H2, NR2C1, NR2C2, NR2F1, NR2F6, NR3C1, NR3C2, NR4A1, NR4A2, NR4A3, NR5A1, NR6A1, NRF1, NTHL1, OCA2, ONECUT2, ONECUT3, OPTN, ORAI1, OSR1, OTULIN, OTX1, OVOL1, OVOL2, PATZ1, PAX2, PAX3, PAX8, PBX3, PCBD1, PDGFC, PDLIM1, PELP1, PER1, PER2, PFDN1, PGR, PHB1, PHC2, PHF20, PHF5A, PHTF2, PIAS1, PIM1, PITX1, PKD2, PKNOX1, PLPP3, POGZ, POLR1G, POLR2C, POLR2D, POLR2H, POU2F1, POU3F2, POU3F3, POU6F1, PPARA, PPARGC1B, PRCC, PRKAA1, PRKAA2, PRKCA, PRKCD, PRKCE, PRKD2, PRNP, PROP1, PSIP1, PSMA6, PSMA7, PTCH1, PTEN, PTHLH, PUF60, PURA, RAB23, RAD23B, RARA, RARG, RAX2, RB1, RB1CC1, RBBP8, RBCK1, RBFOX2, RBL1, RBM14, RCOR1, RCOR2, REL, RELB, RELT, RERE, REST, RFX1, RFX3, RFX4, RGCC, RIGI, RIPK1, RIPK2, RIPK4, RNF10, RNF19A, RNF4, RPS3, RPS6KA1, RPS6KA4, RPS6KA5, RREB1, RUNX3, RXRA, SALL1, SATB2, SCARF1, SCRT1, SDCBP, SETD6, SF1, SHH, SIAH1, SIGIRR, SIK1, SIM1, SIM2, SIN3A, SIX3, SIX4, SIX5, SKOR1, SLC2A4RG, SMAD2, SMAD5, SMAD6, SMAD7, SMAD9, SMARCA5, SMARCB1, SNAI1, SNAI3, SOX10, SOX11, SOX12, SOX13, SOX17, SOX2, SOX21, SOX4, SOX5, SOX9, SP1, SP2, SP3, SP4, SP8, SPEN, SPHK1, SPIB, SRCAP, SREBF1, SREBF2, SRF, SRI, STING1, STK4, SUB1, SUMO1, TAB2, TADA2A, TADA2B, TAF10, TAF1B, TAF4, TAF6L, TAX1BP1, TBK1, TBL1X, TBPL1, TBPL2, TBX2, TBX6, TCEAL1, TCF12, TCF20, TCF25, TCF3, TCF7, TCF7L1, TCF7L2, TEAD1, TEAD2, TEAD3, TEF, TFAP4, TFB1M, TFCP2L1, TFDP1, TFEB, TGFB1, TGFBR3, TGIF1, TGIF2, THRB, TICAM1, TLE1, TNIP2, TONSL, TRADD, TRAF2, TRAF3, TRAF5, TRAF6, TRERF1, TRIB1, TRIB2, TRIM25, TRIM28, TRIM31, TRIM32, TRIM38, TRIM5, TRIM52, TRIM62, TRIM8, TRPS1, TSC22D1, TSC22D2, TSC22D3, TSC22D4, TULP4, TUT4, TWIST1, TXN, UBC, UBE2I, UBE2V1, UBR5, UBTF, URI1, USF2, VAV1, VAX1, VAX2, VDR, VEGFA, VEZF1, WNT3A, WWP2, XPO1, XRCC6, YAP1, YBX1, YEATS4, YWHAZ, YY1, ZBTB20, ZBTB35, ZBTB4, ZC3H12A, ZEB1, ZFAT, ZFHX3, ZFP36L1, ZFP36L2, ZFP90, ZFPM1, ZHX2, ZHX3, ZIC2, ZIC5, ZKSCAN3, ZKSCAN5, ZMYM2, ZMYND8, ZNF12, ZNF165, ZNF217, ZNF263, ZNF274, ZNF292, ZNF311, ZNF367, ZNF384, ZNF396, ZNF398, ZNF423, ZNF436, ZNF438, ZNF446, ZNF461, ZNF467, ZNF484, ZNF496, ZNF611, ZNF615, ZNF628, ZNF629, ZNF630, ZNF639, ZNF665, ZNF668, ZNF750, ZNF83, ZRANB2, ZSCAN10, ZSCAN23, ZSCAN30, ZXDC

Column: 12864_2016_3077_MOESM2_ESM.xlsx-Sheet_S5-Unnamed_100
Genes (645): AATF, ABT1, ADAM8, ADD1, ADNP, ADNP2, AEBP1, AFF4, AHRR, AIP, AKNA, ANKRD1, ANXA3, APBB1, APEX1, ARHGAP35, ARHGEF2, ARID3A, ARID5A, ARID5B, ARRB1, ARRB2, ASCL1, ASH1L, ATF1, ATF2, ATF3, ATF6, ATF7IP, ATF7IP2, ATG7, BACH1, BACH2, BARHL2, BATF3, BAZ1B, BAZ2A, BCL11B, BCL6, BCLAF1, BCOR, BEX1, BHLHE40, BHLHE41, BIRC2, BMAL1, BMP7, BMPR1A, BPTF, BRD3, BRD7, BTAF1, BTG2, CAMK1D, CARD11, CASZ1, CBFA2T3, CBL, CBX5, CCDC59, CCND2, CCND3, CD19, CD34, CDCA4, CDCA7, CDCA7L, CDK5, CDK9, CDYL, CEBPB, CEBPE, CERS2, CERS5, CERS6, CFLAR, CHD4, CHP1, CLOCK, CMIP, CMKLR1, CNOT7, CNOT8, COMMD7, CREB1, CREB3L4, CREBBP, CREBL2, CREBRF, CREM, CRTC3, CRY1, CSRNP1, CTBP1, CTCF, CTDP1, CTH, CTNNBIP1, CUX1, CUX2, DAB2IP, DAP, DAXX, DBP, DCSTAMP, DDX3X, DEAF1, DHX9, DLX2, DMRT1, DMTF1, DRAP1, DRGX, DYNC2I1, E2F1, E2F2, E2F3, E2F5, E2F7, E2F8, EBF1, EBF2, ECSIT, EEF1A1, EGR1, EGR3, ELF2, ELF4, ELK1, ELK4, EMX2, ENO1, EP300, EPAS1, ERC1, ERCC1, ERG, ESR2, ESRRA, ESRRB, ETHE1, ETS1, ETS2, ETV1, ETV2, ETV3, ETV5, ETV6, FBXW7, FIZ1, FOS, FOSB, FOSL1, FOSL2, FOXA2, FOXB1, FOXD3, FOXF1, FOXJ2, FOXJ3, FOXK1, FOXK2, FOXL1, FOXN3, FOXO3, FOXO6, FOXP1, FOXP3, FOXP4, GABPB1, GAS7, GATA3, GATA5, GATAD2A, GFI1, GLI1, GLI3, GLIS2, GPBP1, GPBP1L1, GSK3B, GSX2, GTF2A1, GTF2B, GTF2H1, GTF2H5, GTF2I, GTF2IRD1, GTF3A, HCFC1, HDAC1, HDAC11, HDAC5, HDAC7, HDAC9, HES1, HES4, HEY1, HEY2, HHEX, HIC1, HIF1AN, HIPK1, HIPK2, HIVEP2, HIVEP3, HMG20A, HMGA1, HMGB1, HMGB2, HMOX1, HNRNPK, HOXA11, HOXA7, HOXB1, HOXB7, HOXC11, HOXC4, HOXD8, HRAS, HSF1, HTATSF1, HTT, ID1, ID2, ID3, IFI16, IGHMBP2, IKBKB, IKZF1, IL10, IL4, IL5, IRF1, IRF2, IRF7, IRF9, IRX2, IRX3, IRX4, IRX5, ISL2, ISX, IVNS1ABP, IWS1, JAZF1, JUN, JUNB, JUND, JUP, KAT2B, KAT5, KAT6B, KAT8, KCTD1, KDM3A, KDM5B, KLF10, KLF12, KLF13, KLF16, KLF2, KLF3, KLF6, KRAS, L3MBTL4, LBX1, LCOR, LDB1, LEF1, LHX8, LMO4, LRP8, LZTS1, MACROH2A1, MAF, MAFB, MAFF, MAFG, MAFK, MAMSTR, MAP2K5, MAP3K7, MAPK1, MAPK11, MAPK14, MAPK3, MAPK9, MAX, MAZ, MBTPS1, MDFI, MDM2, MECP2, MED13, MED24, MED30, MEF2D, MEIS1, MEIS2, MEIS3, METTL21A, MGA, MLLT10, MLX, MNT, MNX1, MORF4L2, MRPL36, MRTFA, MSX1, MSX2, MTA1, MTA3, MTDH, MTF2, MTPN, MXI1, MYB, MYC, MYCN, MYNN, MYT1L, MZF1, NCOA1, NCOA6, NF1, NFATC1, NFATC3, NFATC4, NFE2L3, NFIA, NFIC, NFIL3, NFIX, NFKB1, NFKB2, NFKBIA, NFKBID, NFX1, NFYA, NGF, NKX2-6, NKX3-1, NKX3-2, NLK, NLRC5, NOCT, NOD1, NPAS2, NPAT, NR1H2, NR1I2, NR2C1, NR2C2, NR3C1, NR4A1, NR4A3, NR6A1, NRF1, OCA2, OLIG2, ONECUT2, ORAI1, OSR1, OTULIN, PARD6A, PAX2, PAX3, PAX6, PAX7, PBX3, PBX4, PCBD1, PDGFC, PELI1, PER1, PHB1, PHC2, PHF1, PHF20, PIAS1, PITX2, PKNOX1, PLAGL2, PLPP3, POGZ, POLR2E, POU2F1, POU2F2, POU3F2, PPARD, PPARGC1B, PPP1R13L, PRCC, PRDM1, PRDM14, PRDX3, PRKCA, PRKCB, PRKCQ, PRKD2, PRKDC, PRMT2, PRNP, PROX1, PSMA6, PTCH1, PTEN, PTGER3, PTTG1, PTTG1IP, RAB23, RAD23B, RAF1, RARA, RARG, RB1, RBBP8, RBCK1, RBL1, RBPJ, RCAN1, RCOR1, RCOR2, REL, RELB, RERE, REST, REXO4, RFX1, RFX3, RFX8, RFXAP, RGCC, RIOX2, RIPK1, RIPK4, RLIM, RNF19A, RORB, RORC, RPS27A, RPS6KA1, RPS6KA5, RPTOR, RREB1, RUNX2, RUNX3, RXRA, SALL3, SATB1, SCRT1, SF1, SGK1, SHH, SIGIRR, SIK1, SIN3A, SIRT1, SIRT6, SIVA1, SIX1, SIX2, SIX5, SIX6, SKOR1, SMAD2, SMAD3, SMAD6, SMAD7, SMARCA4, SMARCB1, SNAI1, SNAI2, SNAI3, SNAPC2, SNAPC5, SORT1, SOST, SOX1, SOX11, SOX12, SOX13, SOX4, SOX5, SOX9, SP2, SP3, SPDEF, SPEN, SPOP, SRCAP, SREBF1, SREBF2, SRF, STAT1, STAT5A, STAT5B, STK4, STRN3, SUB1, SUPT3H, TAB2, TACC1, TAF10, TAF1B, TAF4, TAF6L, TAL1, TBL1X, TBPL1, TBX19, TBX21, TBX6, TCERG1, TCF12, TCF20, TCF24, TCF25, TCF3, TCF7, TCF7L2, TCFL5, TEAD1, TEAD3, TEF, TFAP2A, TFAP2B, TFAP2C, TFAP4, TFB1M, TFCP2L1, TFEB, TGFB1, TGFBR3, TGIF1, TLE1, TLE4, TLR9, TNFAIP3, TNFRSF10A, TNFRSF4, TNFSF18, TNFSF4, TNIP2, TONSL, TRADD, TRAF1, TRAF2, TRAF3, TRAF5, TRAF6, TRERF1, TRIB1, TRIB2, TRIM14, TRIM22, TRIM25, TRIM27, TRIM31, TRIM32, TRIM38, TRIM52, TRIM62, TRIM8, TSC22D2, TSHZ1, TSHZ2, TTC8, TUT4, TXK, UBC, UBE2I, UBE2V1, UBTF, UFL1, URI1, USF2, USP7, VAV1, VEGFA, VEZF1, WNT1, WT1, WWOX, XBP1, XPC, XRCC5, YBX1, YEATS4, YWHAZ, YY1, ZBTB1, ZBTB16, ZBTB35, ZBTB38, ZC3H12A, ZEB1, ZFAT, ZFHX3, ZFP36L1, ZFP36L2, ZFPM1, ZGPAT, ZHX2, ZHX3, ZIC2, ZKSCAN2, ZKSCAN4, ZKSCAN5, ZMYM2, ZNF180, ZNF213, ZNF217, ZNF225, ZNF260, ZNF263, ZNF274, ZNF280B, ZNF280C, ZNF280D, ZNF302, ZNF311, ZNF367, ZNF384, ZNF397, ZNF429, ZNF438, ZNF445, ZNF446, ZNF467, ZNF496, ZNF518B, ZNF616, ZNF639, ZNF668, ZNF750, ZNF770, ZNF789, ZNF83, ZSCAN2, ZSCAN23, ZSCAN4, ZXDC

Column: 12864_2016_3077_MOESM2_ESM.xlsx-Sheet_S5-Unnamed_101
Genes (665): ABRA, ABT1, ADAM8, ADNP, ADNP2, AEBP1, AFF1, AHRR, AIP, AKT1, ALX4, ANKRD42, ANXA3, APEX1, ARHGAP35, ARHGEF2, ARID3A, ARID5B, ARRB1, ARX, ASCL2, ASH1L, ASPSCR1, ATF1, ATF2, ATF3, ATF7, ATF7IP, ATF7IP2, ATG7, BACH1, BACH2, BARHL1, BARHL2, BARX1, BAZ1B, BAZ2A, BBX, BCL3, BCL6, BCOR, BHLHE40, BHLHE41, BIRC2, BMPR1A, BPTF, BRD3, BRF2, BTG2, BTK, CACTIN, CARD11, CARD8, CASZ1, CAVIN1, CBFA2T3, CBL, CC2D1B, CCND1, CCND2, CCND3, CD19, CDC5L, CDCA4, CDCA7, CDCA7L, CDH1, CDK5, CDK9, CDYL, CEBPA, CEBPB, CEBPD, CEBPE, CEP162, CERS2, CERS4, CERS5, CERS6, CFLAR, CHD4, CITED2, CLOCK, CMIP, CNOT7, CNOT8, CREB3, CREB3L1, CREB3L2, CREB3L4, CREBBP, CREBRF, CREG1, CREM, CRTC1, CSNK2A1, CSRNP1, CTCF, CTDP1, CTH, CTNNBIP1, CUX1, CYLD, DAP, DBP, DBX1, DDX3X, DEAF1, DEDD2, DLX1, DLX2, DLX4, DMBX1, DMRTA2, DMTF1, DOT1L, DR1, DRAP1, DUXA, DYNC2I1, DYRK2, E2F1, E2F3, EBF4, EEF1A1, EGLN1, EGR1, EGR3, EGR4, EHF, ELF1, ELF2, ELF3, ELF4, ELK3, ELK4, ELOA, EMX1, EN2, ENC1, ENO1, EP300, EPAS1, ERC1, ESRRA, ETS2, ETV1, ETV2, ETV3, ETV4, ETV5, EVX2, EZH2, FER, FLNA, FOS, FOSB, FOSL2, FOXA2, FOXC1, FOXD1, FOXD3, FOXF1, FOXF2, FOXG1, FOXH1, FOXJ1, FOXJ2, FOXJ3, FOXK1, FOXK2, FOXL2, FOXN2, FOXO1, FOXO3, FOXO6, FOXP1, FOXP2, FOXP4, FZD4, GABPB1, GATA2, GATA3, GATA4, GATA6, GATAD2A, GFI1B, GLI1, GLIS2, GPBP1, GPX3, GRHL1, GSK3B, GSX2, GTF2A1, GTF2H5, GTF2IRD1, HAX1, HCFC1, HDAC11, HDAC3, HDAC7, HDAC9, HES1, HES2, HES3, HES4, HES6, HES7, HESX1, HEY1, HHEX, HIC1, HIPK1, HIPK2, HIVEP1, HIVEP2, HMG20A, HMGA1, HMGB1, HMOX1, HMX3, HNF1A, HOXB1, HOXB2, HOXB4, HOXB6, HOXB9, HOXC4, HOXC5, HOXC9, HOXD1, HR, HRAS, HSF1, HTT, ID1, ID2, ID3, IKBKB, IKZF1, IKZF4, IL10, IL6, IRAK1, IRAK2, IRF1, IRF2, IRF7, IRX4, IRX5, ISL2, IVNS1ABP, IWS1, JAZF1, JDP2, JMY, JUN, JUNB, JUND, JUP, KAT2A, KAT2B, KAT5, KAT6A, KCTD15, KDM5B, KIT, KLF1, KLF10, KLF13, KLF14, KLF16, KLF2, KLF3, KLF6, KLF9, LBX2, LCOR, LDB1, LEF1, LHX1, LHX2, LHX4, LHX5, LHX9, LMO4, LRP8, LTF, LZTR1, LZTS1, MACROH2A1, MAD2L2, MAF, MAFA, MAFF, MAFG, MAFK, MAMSTR, MAPK1, MAPK11, MAPK8, MAPK9, MAX, MAZ, MBTPS1, MDM2, MECOM, MECP2, MED13, MED24, MEF2C, MEF2D, MEIS1, MEIS2, MEIS3, MESP2, METTL21A, MLLT10, MLX, MNT, MNX1, MRPL36, MRTFA, MSRB2, MTA1, MTA2, MTA3, MTDH, MTPN, MXI1, MYB, MYBBP1A, MYC, MYNN, NAB1, NAB2, NACC2, NCOA1, NCOA6, NCOR1, NF1, NFAT5, NFATC1, NFATC2, NFATC3, NFATC4, NFE2L1, NFE2L3, NFIA, NFIB, NFIC, NFIL3, NFIX, NFKB2, NFKBIA, NFKBIE, NFX1, NFYA, NFYC, NHLH2, NKX1-1, NKX2-2, NLK, NOCT, NOTCH1, NPAT, NR1D1, NR1H2, NR2C2, NR2F2, NR2F6, NR3C1, NR4A2, NR4A3, NR5A1, NR6A1, NRF1, NTHL1, OLIG2, ONECUT3, ORAI1, OTX1, OVOL2, PARP10, PATZ1, PAX7, PAX8, PBX2, PCGF2, PER1, PGR, PHC2, PHF20, PHTF2, PIAS1, PIAS4, PIM1, PITX1, PKNOX1, PLAGL1, PMF1, POGZ, POLR1G, POLR2D, POLR2H, POU2F1, POU3F1, POU3F2, POU6F1, PPARD, PPARGC1B, PPP1R13L, PRCC, PRDM2, PRKAA1, PRKCA, PRKCB, PRKCD, PRKCE, PRKCQ, PRKD2, PRMT2, PSIP1, PSMA6, PSMA7, PTCH1, PTF1A, PTTG1IP, PURA, PYDC1, RAB23, RARA, RARG, RAX2, RBBP8, RBL1, RBPJL, RCOR1, RCOR2, REL, RELA, RELB, RELN, RELT, RERE, REST, RFX1, RIPK1, RIPK2, RNF19A, RNF4, RPS27A, RPS6KA1, RPS6KA4, RPS6KA5, RREB1, RUNX1, RXRA, RXRB, SALL2, SALL3, SATB2, SCAND3, SCAP, SCARF1, SCMH1, SCRT1, SETD6, SF1, SGK1, SHH, SHOX2, SIAH1, SIK1, SIM2, SIN3A, SIRT1, SIRT6, SIX2, SIX5, SKI, SKOR1, SLC2A4RG, SMAD2, SMAD3, SMAD4, SMAD6, SMAD7, SMARCA4, SMO, SNAI1, SNAI3, SNAPC1, SND1, SORT1, SOX1, SOX12, SOX17, SOX5, SP1, SP3, SP9, SPEN, SRA1, SRCAP, SREBF1, SREBF2, SRF, STAT5A, STIL, STK4, STRN3, SUPT3H, TAB2, TACC1, TADA2A, TADA2B, TAF10, TAF12, TAF4, TAF4B, TAF6, TAF6L, TAL1, TARDBP, TAX1BP1, TBK1, TBL1X, TBPL1, TBX1, TBX18, TBX19, TBX6, TCEA1, TCEA2, TCF12, TCF20, TCF24, TCF25, TCF3, TCF4, TCF7L2, TCFL5, TEAD1, TEAD3, TEF, TFAP2A, TFAP2C, TFAP2E, TFAP4, TFCP2, TFCP2L1, TFDP1, TFEB, TGFBR3, TGIF1, TGIF2, THRB, TLE4, TLX3, TNFAIP3, TNFRSF10A, TNFSF4, TNIP2, TONSL, TRAF2, TRAF3, TRAF5, TRAF6, TRERF1, TRIB1, TRIB2, TRIM14, TRIM22, TRIM25, TRIM27, TRIM31, TRIM38, TRIM62, TRIM8, TRPS1, TSC22D2, TSC22D4, TSHZ3, TTC8, TUT4, TXN, UBC, UBE2I, UBP1, UBR5, UBTF, UFL1, URI1, USF2, VAV1, VEGFA, VEZF1, WNT3A, WT1, WWP2, XBP1, XPO1, YEATS4, YWHAZ, YY1, ZBED6, ZBTB17, ZBTB20, ZBTB25, ZBTB35, ZBTB4, ZBTB48, ZC3H12A, ZC3H8, ZEB2, ZFAT, ZFP36L1, ZFP36L2, ZFPM1, ZFPM2, ZGPAT, ZHX1, ZIC2, ZIC5, ZKSCAN2, ZKSCAN3, ZKSCAN5, ZMYND8, ZNF117, ZNF217, ZNF263, ZNF274, ZNF280B, ZNF292, ZNF311, ZNF33B, ZNF367, ZNF384, ZNF398, ZNF423, ZNF429, ZNF436, ZNF438, ZNF445, ZNF446, ZNF467, ZNF496, ZNF518B, ZNF521, ZNF600, ZNF623, ZNF628, ZNF639, ZNF668, ZNF696, ZNF717, ZNF750, ZNF770, ZNF789, ZNF83, ZSCAN12, ZSCAN2, ZXDC

Column: 12864_2016_3077_MOESM2_ESM.xlsx-Sheet_S5-Unnamed_102
Genes (549): ABRA, ABT1, ACOD1, ADNP, ADNP2, AEBP1, AFF1, AHR, AIM2, ALX1, ALX4, ANXA3, APBB2, APEX1, AR, ARHGEF2, ARID3A, ARID3B, ARID5A, ARID5B, ARNT2, ASCC1, ASH1L, ASPSCR1, ATF1, ATF3, ATF4, ATF7IP, ATOH8, BACH1, BARHL1, BATF3, BAZ2A, BBS10, BCL10, BCL3, BCL6, BCLAF1, BCOR, BHLHE40, BIRC2, BMAL1, BMPR1A, BNC2, BRD3, BRF2, BTAF1, BTG2, CAMK1D, CAMK1G, CBX5, CC2D1B, CCND1, CCND2, CCND3, CCNH, CDCA4, CDCA7L, CDK1, CDK5, CEBPB, CEBPD, CEP162, CERS2, CERS5, CFLAR, CIITA, CITED2, CLU, CMKLR1, CNOT8, CREB3, CREB3L1, CREB3L2, CREB5, CREBBP, CREM, CRY1, CSF3, CSRNP1, CTDP1, CTNND1, CUX1, DAB2IP, DACT1, DAP, DBP, DBX1, DDR2, DDX3X, DIDO1, DLX1, DLX2, DLX4, DMRT1, DMRTA1, DYRK2, E2F1, E2F2, E2F3, E2F7, EBF3, ECSIT, EEF1A1, EGR1, EGR3, ELF1, ELF2, ELF4, ELK3, ELK4, ELOB, EN2, ENO1, ENPP2, EP300, EPAS1, EPHA5, ERCC2, ERCC4, ESR2, ESRRA, ETS1, ETV1, ETV3, ETV3L, ETV4, ETV6, EYA2, EYA3, EZH2, FBXW7, FLNA, FOS, FOSB, FOSL2, FOXA2, FOXJ2, FOXJ3, FOXK2, FOXL1, FOXN2, FOXO3, FOXP1, FZD1, FZD2, FZD4, GABPB1, GABPB2, GAS6, GBX2, GLI1, GLI3, GLIS3, GPBP1, GPBP1L1, GREM1, GRHL2, GSK3B, GTF2A1, GTF2B, GTF2F2, GTF2H1, GTF2I, GTF2IRD1, GTF3C2, GTF3C6, HCFC1, HCLS1, HDAC2, HDAC4, HDAC7, HDAC9, HES4, HES6, HES7, HEY1, HEYL, HIC1, HIF1A, HIF3A, HIVEP1, HIVEP2, HIVEP3, HLF, HLX, HMBOX1, HMGA2, HMGB1, HMOX1, HNRNPK, HOXA1, HOXA2, HOXA4, HOXA7, HOXB1, HOXB2, HOXB7, HOXC13, HOXC4, HOXC8, HSF1, HTT, ID1, ID2, ID3, IL6, IRF1, IRF7, IRX3, IRX5, IVNS1ABP, IWS1, JAZF1, JUN, JUNB, JUND, KAT2B, KAT5, KAT6A, KAT6B, KAT7, KIRREL1, KLF10, KLF12, KLF13, KLF14, KLF16, KLF17, KLF2, KLF4, KLF5, KLF6, KLF7, KLF9, KRAS, LBX2, LCOR, LDB1, LMO2, LMO3, LMO4, LZTFL1, LZTS1, MAF, MAFB, MAFF, MAFG, MAFK, MAMSTR, MAP3K10, MAPK10, MAPK11, MAPK8, MAX, MAZ, MDFIC, MECP2, MED24, MED27, MEF2C, MEF2D, MEIS2, MET, MID1, MITF, MLX, MMP14, MNAT1, MNT, MORF4L2, MRPL36, MRTFA, MSC, MTA3, MTDH, MTF2, MTPN, MXI1, MYC, MYF6, MYNN, MYOD1, NAA15, NAB1, NAB2, NCOA1, NCOA6, NFATC2, NFATC4, NFE2L1, NFE2L2, NFIA, NFIB, NFIC, NFIL3, NFIX, NFKB1, NFKB2, NFX1, NFYA, NFYC, NGF, NKX2-6, NKX6-3, NLK, NLRC5, NOCT, NOD1, NOD2, NPAS1, NPAS2, NPAT, NPM1, NR1D1, NR2C1, NR2F1, NR3C1, NR4A2, NR4A3, NR6A1, NRF1, OPTN, ORAI1, ORAI3, ORC6, OSR1, PAX6, PBX3, PCBD1, PCGF2, PDGFC, PDLIM1, PER1, PER2, PGR, PHB1, PHC2, PHF20, PHTF2, PIAS1, PIM1, PITX2, PITX3, PKD1, PKNOX1, PKNOX2, PLPP3, PMF1, POU3F1, POU5F1B, PPARA, PPARGC1A, PPP1R13L, PRCC, PRDM1, PRKAA1, PRKCA, PRKCD, PRKCH, PRKCQ, PRKD1, PRKD2, PRMT2, PRNP, PRRX1, PTCH1, PTGIS, PTHLH, PTTG1IP, RAB23, RAD23B, RAF1, RARA, RB1CC1, RBCK1, RBPJ, RCOR1, REL, RELB, RELT, RERE, RFX3, RFX8, RGCC, RIPK1, RIPK2, RORA, RREB1, RXRA, SALL1, SFRP4, SGK1, SIK1, SIM1, SIN3A, SIRT1, SIX1, SIX2, SIX5, SKOR1, SMAD3, SMAD4, SMAD6, SMAD7, SNAI2, SNAPC2, SND1, SOST, SOX11, SOX12, SOX4, SOX9, SP1, SP100, SP3, SP7, SPEN, SPOP, SRCAP, SREBF1, SRI, STAT1, STAT5A, STAT6, STING1, STK4, SUB1, SUPT3H, SUPT4H1, TAB2, TACC1, TACC3, TAF1B, TAF6L, TAX1BP1, TBK1, TBPL1, TBPL2, TBX15, TBX2, TBX3, TCEA2, TCF21, TCF25, TCF4, TCF7L2, TEAD1, TEAD2, TEAD3, TEF, TFAM, TFAP4, TFB1M, TFCP2, TFE3, TFEC, TGFB1, TGFBR3, TGIF1, TGIF2, THBS1, THRB, TICAM1, TLE1, TLE4, TLR4, TNFAIP3, TNFRSF11A, TNFSF18, TNFSF4, TRIB1, TRIB2, TRIM25, TRIM31, TRIM32, TRIM62, TRIM8, TRPS1, TSC22D1, TSC22D2, TSC22D3, TSHZ2, TSHZ3, TULP4, TWIST1, TXK, UBB, UBC, UBE2V1, UBTF, USF2, VDR, VEZF1, WNT16, WNT5A, WT1, XRCC5, XRCC6, YAP1, YBX1, YEATS4, YWHAZ, YY1, ZBTB1, ZBTB17, ZBTB35, ZBTB38, ZBTB4, ZC3H12A, ZEB2, ZFHX3, ZFHX4, ZFP36L1, ZFP36L2, ZFPM2, ZHX1, ZHX3, ZKSCAN5, ZMYM2, ZMYND8, ZNF165, ZNF202, ZNF205, ZNF217, ZNF219, ZNF225, ZNF24, ZNF267, ZNF274, ZNF280B, ZNF280D, ZNF302, ZNF311, ZNF354C, ZNF367, ZNF384, ZNF436, ZNF438, ZNF444, ZNF521, ZNF621, ZNF622, ZNF628, ZNF668, ZNF782, ZNF789, ZNF83, ZSCAN22

Column: 12864_2016_3077_MOESM2_ESM.xlsx-Sheet_S5-Unnamed_103
Genes (926): AATF, ABT1, ADAM8, ADD1, ADNP, ADNP2, AEBP1, AFF4, AGT, AHRR, AKNA, AKT1, ALX3, ALX4, AMH, ANHX, ANKRD30B, APEX1, AR, ARHGEF2, ARID3A, ARID5A, ARID5B, ARRB1, ARRB2, ARX, ASCL1, ASCL2, ASH1L, ASPSCR1, ATF1, ATF3, ATF4, ATF7IP, ATG7, ATOH8, BACH1, BARHL1, BARHL2, BARX1, BARX2, BATF3, BAZ1B, BAZ2A, BBX, BCL10, BCL11B, BCL3, BCL6, BCLAF1, BCOR, BDP1, BHLHA9, BHLHE22, BHLHE40, BMP7, BMPR1A, BNC2, BPTF, BRD3, BRD7, BRF1, BRF2, BTAF1, BTF3, BTG2, BUD31, CAMK1, CAMK1D, CAMK1G, CAMTA2, CARD14, CASZ1, CBFA2T2, CBFA2T3, CBL, CC2D1B, CCND1, CCND2, CCND3, CD19, CD34, CD36, CDCA4, CDCA7L, CDH1, CDK2, CDK5, CDK9, CDKN2A, CDYL, CEBPA, CEBPB, CEBPD, CEBPE, CEBPG, CENPF, CERS2, CERS3, CERS4, CFLAR, CHD4, CITED2, CLOCK, CMIP, CNBP, CNOT7, COMMD7, CREB3L1, CREB3L2, CREB3L4, CREB5, CREBBP, CREBRF, CREG1, CREM, CRTC1, CRY1, CSF3, CSNK2A1, CSRNP1, CTBP1, CTCF, CTDP1, CTNNB1, CTNNBIP1, CTNND1, CUX1, CUX2, CYLD, CYTL1, DAB2IP, DACT2, DAP, DBP, DBX1, DDX3X, DEAF1, DEDD2, DGKQ, DIDO1, DLX2, DLX4, DMBX1, DMRT2, DMRT3, DMRTA2, DMRTB1, DMTF1, DOT1L, DPF1, DRAP1, DRGX, DUXA, DYNC2I1, DYRK2, E2F1, E2F3, E2F5, E2F6, E2F7, E2F8, E4F1, EBF2, EBF3, EBF4, EDA2R, EEF1A1, EGLN1, EGR1, EGR3, EGR4, ELF1, ELF2, ELF3, ELK3, ELK4, ELOB, EMX1, EMX2, EN1, EN2, ENDOG, ENO1, EOMES, EP300, EPAS1, ESR1, ESR2, ESRRA, ESRRB, ETHE1, ETS1, ETS2, ETV1, ETV2, ETV3, ETV3L, ETV4, ETV5, ETV6, EVX2, EZH2, FLNA, FOS, FOSB, FOSL2, FOXA2, FOXB1, FOXB2, FOXC1, FOXD2, FOXD3, FOXE1, FOXF1, FOXF2, FOXG1, FOXI2, FOXJ1, FOXJ2, FOXJ3, FOXK1, FOXK2, FOXL1, FOXL2, FOXN2, FOXN4, FOXO1, FOXO3, FOXO6, FOXP1, FOXP2, FOXP4, FOXQ1, FOXS1, GABPB1, GAS6, GAS7, GATA2, GATA3, GATA4, GATA5, GATA6, GATAD2A, GATAD2B, GBX1, GBX2, GFI1, GFI1B, GLI1, GLI2, GLI3, GLI4, GLIS2, GLIS3, GLMP, GPBP1, GPX3, GREM1, GRHL1, GRHL2, GSC, GSK3B, GSX1, GSX2, GTF2A1, GTF2H1, GTF2H5, GTF2I, GTF2IRD1, HAND1, HAND2, HBP1, HCFC1, HDAC5, HDAC7, HDAC9, HELT, HES1, HES2, HES3, HES4, HES6, HES7, HEY1, HEY2, HEYL, HHEX, HIC1, HIF3A, HIPK2, HIVEP1, HIVEP2, HIVEP3, HLF, HLX, HMGA1, HMGB1, HMGB2, HMOX1, HMX1, HMX2, HNF1B, HNF4A, HNF4G, HNRNPD, HOXA11, HOXA2, HOXA3, HOXA9, HOXB13, HOXB4, HOXB7, HOXC12, HOXC13, HOXC4, HOXC5, HOXC9, HOXD1, HOXD4, HOXD8, HRAS, HSF1, HTT, ID2, ID3, IGHMBP2, IKBKB, IKZF4, IL4, INSM1, IRAK1, IRAK3, IRF1, IRF2, IRF5, IRF7, IRF8, IRF9, IRX1, IRX2, IRX3, IRX4, IRX5, ISL1, ISL2, ISX, IVNS1ABP, IWS1, JAZF1, JDP2, JMY, JUN, JUNB, JUND, JUP, KAT2A, KAT2B, KAT5, KAT6A, KAT6B, KAT7, KCTD1, KCTD15, KDM3A, KDM5B, KIF7, KLF10, KLF11, KLF13, KLF14, KLF15, KLF16, KLF2, KLF3, KLF4, KLF6, KLF7, KLF9, KRAS, LBX1, LBX2, LCOR, LDB1, LEF1, LHX1, LHX2, LHX3, LHX4, LHX5, LHX6, LHX9, LIF, LITAF, LMO4, LMX1A, LMX1B, LRP8, LZTS1, MACROH2A1, MAD2L2, MAF, MAFA, MAFB, MAFF, MAFG, MAFK, MALT1, MAMSTR, MAP3K10, MAP3K13, MAP3K7, MAPK1, MAPK10, MAPK11, MAPK7, MAPK8, MAPK9, MAX, MAZ, MBTPS1, MDFI, MDM2, MECOM, MECP2, MED13, MED24, MEF2A, MEF2C, MEF2D, MEIS2, MEOX1, MEOX2, MESP1, MET, METTL21A, MGA, MIS18BP1, MLLT10, MNT, MNX1, MORF4L1, MRPL36, MRTFA, MRTFB, MSL3, MSX1, MSX2, MTA1, MTA2, MTA3, MTDH, MTF1, MXI1, MYB, MYBBP1A, MYC, MYCN, MYNN, MYOD1, MYOG, MYT1, MYT1L, NAAA, NAB1, NAB2, NACC2, NCOA1, NCOA6, NEUROD1, NEUROD2, NEUROG1, NEUROG2, NF1, NFAM1, NFAT5, NFATC1, NFATC2, NFATC3, NFATC4, NFE2L1, NFE2L3, NFIA, NFIB, NFIC, NFIL3, NFIX, NFKB1, NFKB2, NFKBIB, NFKBID, NFX1, NFYA, NHLH2, NKX1-1, NKX2-1, NKX2-2, NKX2-8, NKX3-1, NKX3-2, NKX6-1, NKX6-2, NKX6-3, NOC2L, NOCT, NOTCH1, NOTCH2, NPAS1, NPAS2, NPM1, NR1D1, NR1H2, NR2E1, NR2F1, NR2F2, NR2F6, NR3C2, NR4A1, NR4A2, NR4A3, NR5A1, NR5A2, NR6A1, NRF1, NTHL1, NTRK1, OCA2, OLIG2, ONECUT1, ONECUT2, ONECUT3, ORAI1, ORC6, OSR1, OTP, OTULIN, OTX1, OTX2, OVOL1, OVOL2, PARD6A, PARP1, PATZ1, PAX2, PAX3, PAX5, PAX6, PAX7, PBX3, PCBD1, PDX1, PEG3, PELP1, PER2, PHB1, PHC2, PHF1, PHF20, PHOX2A, PHOX2B, PHTF2, PIAS1, PIAS4, PIM1, PITX1, PITX2, PKD1, PKHD1, PKNOX1, PKNOX2, PLA2G1B, PLAGL2, PLPP3, PLSCR1, PMF1, POGZ, POLR2B, POLR2D, POLR2E, POLR2H, POU3F1, POU3F2, POU3F3, POU4F1, POU5F1, POU5F1B, PPARA, PPARGC1B, PRCC, PRDM1, PRDM16, PRKAA1, PRKCA, PRKCB, PRKCD, PRKCE, PRKCZ, PRKD1, PRKD2, PRMT2, PRNP, PROP1, PROX1, PRRX1, PRRX2, PSIP1, PSMA6, PSMA7, PTCH1, PTEN, PTF1A, PTGIS, PTTG1IP, PURA, PUS1, PYDC1, RAB23, RAD23B, RARA, RARG, RAX, RAX2, RBCK1, RBFOX2, RBL1, RBPJ, RCOR1, RCOR2, RELA, RELB, RELT, RERE, REST, REXO4, RFX1, RFX3, RFX4, RFX8, RGCC, RIPK2, RIPK4, RNF19A, RNF4, RORA, RORC, RPS3, RPS6KA1, RPS6KA4, RPTOR, RREB1, RUNX3, RXRA, RXRB, SALL1, SALL3, SALL4, SATB2, SCAP, SCARF1, SCGB3A1, SCMH1, SCRT1, SDCBP, SETD6, SF1, SGK1, SHH, SIAH1, SIK1, SIM1, SIM2, SIRT1, SIX4, SIX5, SKI, SKOR1, SLC2A4RG, SMAD1, SMAD2, SMAD3, SMAD5, SMAD6, SMAD7, SMAD9, SMARCA4, SMARCB1, SMARCD3, SNAI1, SNAI2, SNAI3, SNAPC4, SNAPC5, SND1, SOHLH1, SOST, SOX1, SOX10, SOX11, SOX12, SOX13, SOX14, SOX15, SOX17, SOX2, SOX21, SOX4, SOX5, SOX6, SOX8, SOX9, SP1, SP100, SP2, SP3, SP4, SP6, SP7, SP8, SP9, SPEN, SPHK1, SPIB, SRCAP, SREBF1, SREBF2, SRF, STAT3, STAT5A, STK4, SUB1, SUFU, SUMO1, TAB2, TACC1, TADA2A, TADA2B, TAF1B, TAF4, TAF6L, TAL1, TARDBP, TBK1, TBL1X, TBR1, TBX1, TBX18, TBX19, TBX2, TBX3, TBX4, TBX5, TBXT, TCEA2, TCF12, TCF15, TCF20, TCF23, TCF24, TCF25, TCF3, TCF7, TCF7L2, TCFL5, TEAD1, TEAD3, TEAD4, TEF, TERF2IP, TFAP2A, TFAP2C, TFAP2E, TFAP4, TFCP2L1, TFDP1, TFE3, TFEB, TGFB1, TGFBR3, TGIF1, THBS1, THRB, TICAM1, TLE1, TLE4, TLR9, TLX1, TLX3, TNF, TNFAIP3, TNFRSF11A, TNIP2, TONSL, TP53BP1, TP73, TRAF2, TRAF3, TRAF5, TRERF1, TRIB1, TRIM13, TRIM14, TRIM25, TRIM26, TRIM27, TRIM28, TRIM37, TRIM38, TRIM5, TRIM52, TRIM62, TRIM8, TRPS1, TRRAP, TSC22D1, TSC22D2, TSC22D3, TSC22D4, TSHZ1, TSHZ3, TTC8, TUT4, TWIST1, TWIST2, TXN, UBC, UBE2I, UBE2N, UBE2V1, UBR5, UBTF, UBXN7, UNCX, URI1, USF2, USP7, VAX1, VDR, VEGFA, VEZF1, VSX2, WFS1, WNT10B, WNT3A, WNT5A, WT1, WWP2, WWTR1, XBP1, XCL1, XPO1, YAP1, YBX1, YWHAZ, YY1, ZBTB1, ZBTB16, ZBTB17, ZBTB35, ZBTB38, ZBTB48, ZC3H12A, ZFAT, ZFHX3, ZFHX4, ZFP36L1, ZFP36L2, ZFP37, ZFP82, ZFPM1, ZGPAT, ZHX1, ZHX2, ZHX3, ZIC1, ZIC2, ZIC3, ZKSCAN1, ZKSCAN5, ZMYM2, ZMYND8, ZNF135, ZNF14, ZNF148, ZNF205, ZNF217, ZNF23, ZNF232, ZNF233, ZNF24, ZNF250, ZNF263, ZNF274, ZNF281, ZNF292, ZNF30, ZNF302, ZNF311, ZNF354A, ZNF354C, ZNF367, ZNF398, ZNF423, ZNF438, ZNF444, ZNF445, ZNF446, ZNF467, ZNF496, ZNF518B, ZNF605, ZNF611, ZNF623, ZNF629, ZNF668, ZNF74, ZNF750, ZNF770, ZNF808, ZNF83, ZNF835, ZNF91, ZNF92, ZSCAN21, ZSCAN22, ZXDA, ZXDC

Column: 12864_2016_3077_MOESM2_ESM.xlsx-Sheet_S5-Unnamed_104
Genes (604): ABT1, ADAM8, ADNP, ADNP2, AEBP1, AFF4, AGT, AHRR, AKNA, AKT1, ALX4, APEX1, ARHGEF2, ARID3A, ARID4A, ARID5A, ARID5B, ARRB1, ARRB2, ASCL1, ASH1L, ASPSCR1, ATF1, ATF2, ATF3, ATF4, ATF6, ATF7IP, ATOH1, ATOH8, BARX1, BAZ1B, BAZ2A, BBX, BCL3, BCL6, BCOR, BHLHE22, BMP7, BRD3, BRF1, BRF2, BTAF1, BTF3L4, BTG2, CAMK1, CASZ1, CBFA2T2, CBL, CC2D1B, CCND1, CCND2, CCND3, CD19, CDC5L, CDCA4, CDCA7, CDCA7L, CDK3, CDK5, CDK9, CDYL, CEBPB, CEBPD, CERS2, CERS4, CFLAR, CHD4, CMIP, CREB1, CREB3, CREB3L1, CREB3L4, CREB5, CREBBP, CREG1, CREM, CRTC1, CSNK2A2, CSRNP1, CTBP1, CTDP1, CTNNB1, CUX1, DBP, DDX3X, DEAF1, DGKQ, DHX9, DIDO1, DLX4, DMBX1, DMRT3, DMRTB1, DMTF1, DPF1, DUXA, DYNC2I1, DYRK2, E2F1, E2F3, E2F5, E2F6, E4F1, EBF2, EBF3, EBF4, EEF1A1, EGLN1, EGR1, EGR3, ELF1, ELF2, ELF3, ELK4, ELOA, ELOB, EMX1, EMX2, EN1, EN2, ENO1, EOMES, EP300, EPAS1, ESR1, ETHE1, ETV4, ETV6, EZH2, FEV, FLNA, FOS, FOSB, FOSL2, FOXA2, FOXB1, FOXC1, FOXD2, FOXD3, FOXE1, FOXF1, FOXF2, FOXG1, FOXH1, FOXJ2, FOXJ3, FOXK1, FOXK2, FOXL2, FOXN4, FOXO1, FOXO3, FOXO6, FOXP1, FOXP2, FOXP4, FOXQ1, FZD1, GABPB1, GATA2, GATA4, GATA5, GATA6, GATAD2A, GATAD2B, GBX2, GFI1, GLI1, GLI2, GLI3, GLI4, GLIS2, GRHL1, GRHL2, GSC, GSX1, GSX2, GTF2A1, GTF2H1, GTF2H5, GTF2IRD1, HAND2, HBP1, HCFC1, HDAC2, HDAC7, HES1, HES3, HES4, HES6, HES7, HESX1, HEY1, HEY2, HIC1, HIPK2, HIVEP1, HIVEP2, HLTF, HLX, HMGA1, HMGB1, HMX3, HNF1B, HNRNPD, HOXA11, HOXA9, HOXB13, HOXB7, HOXC4, HOXC9, HOXD8, HRAS, HSF1, HTT, ID1, ID2, ID3, IKBKB, IKZF4, INSM1, IRAK1, IRF1, IRF2, IRF7, IRX1, IRX2, IRX3, IRX4, IRX5, ISL1, ISL2, IWS1, JAZF1, JMY, JUN, JUNB, JUND, JUP, KAT2A, KAT2B, KAT5, KAT6A, KAT6B, KCTD15, KDM3A, KDM5B, KIF7, KLF10, KLF13, KLF15, KLF16, KLF4, KLF6, KLF9, LBX1, LCOR, LDB1, LEF1, LHX1, LHX2, LHX3, LHX4, LHX5, LHX6, LIF, LMO4, LMX1A, LMX1B, LRP8, MACROH2A1, MAD2L2, MAF, MAFA, MAFB, MAFG, MAFK, MALT1, MAPK1, MAPK11, MAPK3, MAPK8, MAPK9, MAZ, MECOM, MED13, MED24, MEF2D, MEIS2, MESP1, METTL21A, MGA, MLX, MNT, MNX1, MORF4L1, MRPL36, MRTFA, MSX2, MTA1, MTA2, MTA3, MTDH, MXI1, MYB, MYC, MYCN, MYNN, MYOD1, MYT1L, NAB1, NAB2, NACC2, NCOA1, NCOA6, NDN, NEUROD1, NEUROD2, NEUROG2, NFAT5, NFATC1, NFATC2, NFATC4, NFE2L3, NFIA, NFIB, NFIC, NFIL3, NFIX, NFKB1, NFKB2, NFYA, NKX1-1, NKX2-1, NKX2-2, NKX2-8, NKX3-1, NKX3-2, NKX6-2, NKX6-3, NOCT, NOTCH1, NPAS2, NR1H2, NR2C1, NR2F1, NR2F2, NR2F6, NR3C2, NR4A2, NR4A3, NR5A1, NR5A2, NR6A1, NRF1, OLIG1, OLIG3, ONECUT2, ONECUT3, ORAI1, ORAI3, OSR1, OTP, OTULIN, OTX1, OVOL1, PARP1, PAX3, PBX3, PBXIP1, PCBD1, PER1, PER2, PHC2, PHF1, PHF20, PHF8, PHTF2, PIAS4, PIGM, PIM1, PKD1, PKNOX1, PKNOX2, PLAGL2, POGZ, POLR2B, POLR2H, POU2F1, POU3F2, POU3F3, POU4F1, POU4F3, PPARA, PRCC, PRDM1, PRDM16, PRDM4, PRKAA1, PRKCA, PRKCD, PRKCZ, PRKD1, PRKD2, PRNP, PROX1, PRRX1, PRRX2, PSIP1, PSMA6, PSMA7, PTCH1, PTTG1IP, PUF60, PURA, PUS1, RARA, RARG, RASSF1, RAX2, RBCK1, RBFOX2, RBL1, RCOR1, RCOR2, REL, RELA, RELB, RERE, REST, RFX1, RFX3, RFX4, RIPK2, RIPK4, RNF4, RPS6KA1, RREB1, RXRA, SALL1, SALL3, SCAND1, SCARF1, SCGB3A1, SCMH1, SCRT1, SETD6, SF1, SHH, SHOX2, SIAH1, SIGIRR, SIK1, SIM2, SIX5, SKI, SKOR1, SLC2A4RG, SMAD6, SMAD7, SMARCA4, SMARCA5, SMO, SNAI3, SNAPC4, SOX1, SOX11, SOX12, SOX17, SOX4, SOX8, SOX9, SP100, SP3, SP8, SPDEF, SPEN, SPHK1, SPIB, SRCAP, SREBF1, SRF, STAT3, STRN3, SUFU, SUPT3H, TAB2, TADA2B, TAF12, TAF4, TAF6L, TAL1, TBK1, TBL1X, TBPL1, TBR1, TBX1, TBX3, TCEA2, TCF15, TCF20, TCF25, TCF3, TCF7L2, TCFL5, TEAD1, TEAD3, TEAD4, TEF, TFAP2A, TFAP2C, TFAP4, TFE3, TGFBR3, TGIF1, THBS1, THRB, TLE4, TLX3, TONSL, TP73, TRADD, TRAF2, TRAF3, TRAF5, TRERF1, TRIB1, TRIM14, TRIM25, TRIM27, TRIM28, TRIM52, TRIM62, TRIM8, TSC22D2, TSC22D3, TSC22D4, TSHZ1, TSHZ3, TXN, UBC, UBE2I, UBE2V1, UBR5, UBTF, UNCX, URI1, USF2, USP7, VAX1, VDR, VEGFA, VEZF1, VSX2, WNT3A, WWOX, XRCC6, YBX1, YEATS4, YWHAZ, YY1, ZBTB16, ZBTB20, ZBTB25, ZBTB35, ZBTB48, ZC3H12A, ZEB1, ZEB2, ZFHX3, ZFP28, ZFP36L1, ZFP36L2, ZFP82, ZFPM1, ZGPAT, ZHX2, ZIC2, ZKSCAN1, ZMYM2, ZNF12, ZNF217, ZNF263, ZNF274, ZNF367, ZNF384, ZNF398, ZNF410, ZNF423, ZNF446, ZNF461, ZNF467, ZNF496, ZNF518B, ZNF521, ZNF623, ZNF639, ZNF668, ZNF696, ZNF7, ZNF750, ZSCAN22, ZXDC
